Gene lists read by software from the paper's tables and supplementary files (Rummagene). Names were converted to human gene symbols, whatever the organism studied; row order is not kept.

Genes (18): PPP1R16B, RBBP6, PSMG3, ABHD11, PDE4C, SNX21, C6orf62, NTNG1, SC5D, ZNF385C, BTBD19, MINDY1, NOTCH2, SCN8A, DHCR24, RAD23B, TAOK3, ILRUN
Column: Table1.xlsx-cont_W-Unnamed_1

Genes (44): TIMM10, VPS50, CFAP45, HDAC11, JMJD8, SST, SEMA3G, MT-ND4, NCOA4, DQX1, SIX3, CCDC134, ZDHHC7, FHAD1, BRINP1, TIA1, VIP, BTBD19, CDH19, NDUFB7, LARP4B, WDR48, OSBPL2, ARPP19, ATP6V1A, STOX2, USP15, MANF, ANP32E, COMMD4, CALB2, EIF4G2, UBE2D2, ACBD6, VTN, SPOCK3, SMIM15, RAB24, LIN7A, AUP1, SLC37A4, COPB2, PRPF3, NANOS1
Column: Table1.xlsx-connt_G-Gene_Name

Genes (528): ARVCF, ATG12, MT-ND3, STMN2, EIF3G, TMEM69, TIMM10, APMAP, KANK1, PPWD1, NOVA1, MACF1, NCF1, WDSUB1, WIF1, SH3GL1, CDC42SE2, GAD2, B3GNT4, HSD17B4, BCL7A, SLC37A4, MT-ND2, LARP4B, HS6ST2, ARHGAP21, GOLGA7B, IGFBP5, KLHDC8B, ANXA4, ZC3H7A, CNIH3, MAPK1, STX7, FBXL5, CCNG1, RPL4, UNC5B, FRRS1, FH, MAP3K7, MAPK6, SLC25A12, COL6A2, CYP46A1, DYNC2I2, STOX2, PGRMC1, ZDHHC17, HSP90B1, ZYG11B, PNO1, MAGT1, SPART, TNRC18, ATOSA, PRPF4, TMEM128, DPAGT1, SLC25A4, ANGEL2, PFKP, KLHL13, OST4, RTRAF, STX12, HACD2, RAF1, SCG3, SEMA4B, GAB1, SNN, RINT1, PIP4P2, BTBD3, PAICS, ZBTB20, RASD1, IDH3A, EIF4G2, SNX6, SUPT5H, GNAI2, TIGAR, SLC13A5, TTC38, WSB1, SNAP29, CNTN1, ROGDI, UBE2A, MDH1, MTCL2, SCGN, CAB39, RAB2A, BRINP1, RIDA, SESTD1, CGRRF1, HSPA4L, RCBTB1, PHYHIPL, PDP1, GCNT7, NPRL2, CYB5A, KYAT3, GET1, CLASP1, FAM3C, ILF2, NTM, HDAC11, KIAA0319, PLPP1, PSAT1, ARPP19, LAMP2, TAF10, RBP5, ITM2A, SLC15A4, CDK17, MON2, KAT14, CEPT1, SLIT1, PDE6G, MOB3A, SST, SGPP1, NOL10, ACBD6, INPP5A, ASCC1, RIC3, SHISA2, UBE2D3, LGI1, YWHAQ, ALG12, ABCE1, ACVR2B, PDHX, AP2A2, SEMA3G, UBE2D1, MRM1, PPME1, RFTN2, ARL8B, MMS19, RASL11A, OSBPL2, ATP6V1A, SH3PXD2B, MT-ND4, RAB3GAP1, RRAS2, ANGPT2, ZFAT, ADAM10, CYBC1, COMMD4, PUS1, CMPK1, MTMR6, CACNA1E, CD59, PPP1R8, UGT8, SNAP25, DLST, STUB1, CDH19, SH3GL3, CLTA, DDX1, ENOX1, TFPI2, HECW1, CHP1, NCOA4, EMX2, UBA2, GAP43, PRKAR1A, SIKE1, RPS24, CCDC51, PPP3R1, ATP5F1C, GRK2, PNRC1, BRPF1, LIN7A, BZW2, CS, BTBD19, VDAC1, AMD1, ACOX1, TTLL12, AGFG1, COPB2, MT-ND1, TMEM33, EIF5A2, WDFY1, H2AZ2, SMIM15, CCPG1, RPL6, SNX25, BRD4, EI24, ANK3, MMADHC, DNAJA2, JDP2, SCFD1, EIF3E, RALY, STRN, RPS17, MYO9B, RASD2, SCRN1, CDV3, BRWD1, COQ8A, ITGB1, LRFN3, UBA52, CYB5R2, PHKG1, CLN6, AUP1, ZDHHC7, ID4, CFAP45, MAP3K14, CD99, FAM163B, GOLT1B, SBDS, DNAJB9, TIA1, PGP, ACTL6A, EIF2B3, C21orf91, LMBRD1, CLTC, ERRFI1, SPSB1, RAB21, GOLGA7, LGALS8, RPS8, PPP2R3B, GPATCH1, NECAP1, INPP5F, WWP1, ELFN2, NOP56, EPS15, SGK1, UTP6, PDSS2, CRYZL1, MLH3, RPS19, COG6, C1QL3, MYBBP1A, RPS7, CLTB, VPS35, GRK3, UBA3, STK17A, MPV17L2, CAT, NFKBIB, PDIA3, RPL26, RPS15, DNAJC12, SPTLC1, MBLAC2, OTUD6B, AAR2, FBXO9, ABLIM2, ATP2B2, ELMO2, MARCHF5, MFF, DCAF13, RNF13, MTX2, EFHD1, CHN1, HPCAL1, SOS2, ELP1, PTP4A1, SCCPDH, DEGS1, BTF3L4, IBTK, RPS25, KIF2A, COMMD2, LARS2, COL1A2, DNMT3A, HPRT1, ARL6IP5, ARID4A, RPTOR, NCAM1, RAB33B, MSH4, AK4, JMJD4, IREB2, TMEM106B, MARCHF11, SDC2, CD47, TMEM220, COPS8, STARD5, CARMIL3, PIGG, FKBP4, NCALD, STAU1, LAMP1, CTSZ, OMG, SPR, NT5C3A, ATP6V1H, SH3GL2, GAL, ELAVL2, RAB11B, ELOVL7, DYNLT3, CYRIA, WFS1, RAP1GDS1, TMED5, MAEA, SERINC1, LPCAT3, PDLIM5, ATP6V0D1, MRPL2, SF3A1, UBXN2B, FAM177A1, INSIG1, HACL1, NINJ2, TMEM37, PPP1CB, PITRM1, KIFBP, TNS1, KLF10, HIBADH, HYOU1, RPS3, AGT, RYK, CBLN2, IGF2R, VPS39, HACD3, BICD2, SLC25A36, KLHL7, SNRPC, SIRT2, ATP1B3, DYNLL2, PIGA, SP1, SIX3, NDRG3, CD38, SDF4, CAMK2A, TRAPPC11, TM9SF3, FEZ1, TSG101, MSMO1, VIM, NAPG, ZFAND5, LMBR1, ANXA2, CHN2, XPOT, PFDN1, GUCY1A1, MAFK, YWHAZ, MANF, RASGEF1A, MTREX, LIMA1, ATP2A2, SULT4A1, AP2M1, MLF1, HMG20A, RPS27, ZNF706, CLK4, BRINP2, NEK7, MAPK8, AZIN1, APOH, TTYH3, GNB1, OAT, ITM2C, ANP32E, SACM1L, GUCY1B1, ISCA1, WDR41, FMOD, CCT8, EPHA7, GGPS1, PTPRG, TOX2, LEPROT, ADCY9, SUCLA2, DHCR7, GYG1, SLC25A33, PTN, EFTUD2, SEZ6L, RPLP0, CSDE1, RPN2, CPE, SGK3, GLRA2, DDRGK1, TMEM230, TXNRD3, POMP, SBNO1, UBE2D2, MRPL34, SOX14, PPP1CC, SPOCK3, YBX1, ELOVL5, CRYM, VPS50, DHX36, HM13, VAX1, BTBD9, TMED2, PSMG1, ST13, SPRING1, NUDT16L1, APOA1, PCDH9, WEE1, MMP15, GRM1, ANXA5, PSMA3, RALB, MESD, RAB27A, RAB9A, TUBB6, E2F5, CNN3, FXYD2, TMEM59L, USP7, AATF, OSER1, B4GALT2, SDHA, ABCD3, SAR1A, BRSK2, GTF3C1, VIP, PRELID3B, UCN3, WDR47, ATP1B1, SDCBP, RPS20, HEXIM1, TM2D3, RBM8A, GNPNAT1, RTN4, TCP11L1, GNG2, IFNAR1, CPNE2, LDHB, DBR1
Column: Table1.xlsx-cont_G3D-Gene_Name

Paper: PMC12241980
